Paper: PMC5417418
Gene lists read by software from the paper's tables and supplementary files (Rummagene). Names were converted to human gene symbols, whatever the organism studied; row order is not kept.

Column: pntd.0005440.s006.docx-0-Unnamed_0; pntd.0005440.s005.docx-0-Unnamed_0
Caption: significant difference post-vaccination in levels of any individual cytokine. Regression analysis (supplementary S3 and **S4**)  Regression analysis of AUC comparing geometric means of cytokine responses to PPD between the uninfected and infected groups as measured by multiplex Luminex assay.(DOCX)  Click here for additional data file
Genes (10): CCL7, CSF2, IL10, IL13, IL17A, IL1A, IL2, IL4, IL5, IL6
